Paper: PMC13649664
Source: Rummagene, which extracts columns of genes from supplementary tables. Genes are given as human symbols even where the study used another organism, and not in the table's order.

Column: 41419_2026_9076_MOESM14_ESM.docx-1-Gene_Name
Genes (10): CUL1, PBK, TRIP4, BAP1, TRIM21, OBI1, KCTD5, NCCRP1, TRIM25, NCOR1

Column: 41419_2026_9076_MOESM15_ESM.xlsx-Table_S1-Unnamed_0
Genes (590): CCNI, ORC1, FAM110A, DCTN6, CENPI, WAPL, RAD9B, RAD50, GJA1, CLTCL1, MBTPS2, CCNE2, RPS6KB1, TAF10, CLTC, UBXN2B, SMC2, BABAM1, EZH2, NAA50, PIDD1, SPAG5, CLASP1, CLSPN, FZR1, TOPBP1, DTL, LATS1, TICRR, KIF18B, WNT10B, ABL1, FOXN3, RAD51, MITD1, CETN2, SMC5, NABP1, TREX1, APP, CDC45, PSMG2, KAT5, PAFAH1B1, TUBA4A, VPS4A, INTS3, STIL, LIG1, SDE2, CDK11B, SPC25, CDC25C, TENT4A, CKAP2, GPR132, RHOB, CHMP7, ANAPC11, IQGAP3, DONSON, PPP3CA, MYH10, ARF3, RASA1, BCAT1, EDNRA, LPIN1, CCNI2, HTT, ZNRD2, LIPA, MAP9, SYF2, DNA2, ANKFN1, EML3, CKAP5, MNAT1, ABRAXAS1, EXOC4, TRIM71, MYBL1, TUBGCP6, POLE, USP29, EXOC1, IQGAP2, GINS3, XRCC2, MRNIP, ZWILCH, TRIM39, BCCIP, SPRY2, EML1, CCNG2, USH1C, EXOC3, TUBA1A, WEE2, RRS1, CDC25A, RPA2, REEP3, EXOC7, EIF4E, ZFYVE19, BROX, MDC1, HUS1B, KIF4B, DCTN1, SKP2, MISP, AURKB, PPP2R1A, TIPIN, RAD17, CALM1, E2F8, CENPC, CCNE1, PLCB1, RAB11A, TUBA8, CHEK2, CCNA2, NEK2, RECQL5, PBK, RACGAP1, CKS2, ARHGEF10, CFL1, CDK3, ANKRD53, GTSE1, RGS14, CHMP6, TNKS, JTB, CDKN1B, INTS13, ENSA, TUBB2A, TRIP13, SAPCD2, CHMP4C, FBXL7, HDAC3, KIF2A, CENPW, VRK1, CRADD, CCNF, HASPIN, INO80, GML, TAOK1, NFIB, CEP192, PPP2R2D, RCC1, E2F3, SPDL1, STMN1, PPP1R12A, MIS12, FLNA, CLIP1, NDEL1, NCAPH2, KLHL22, BAP1, SIRT2, CHMP1B, CENPH, CCNJL, CCNO, SPICE1, EXOC8, RAB33B, ROCK2, PPP5C, AZI2, VCP, SNX33, HGF, AAAS, INSC, SNX9, NES, NEK9, RBBP8, FBXL15, KIF3B, MCM4, CDK1, MAD2L1, TUBA3C, BBS4, FBXO31, BARD1, TUBB6, PLK2, RMDN1, TMOD3, WDR62, UIMC1, CENPT, CASP2, MAP10, ZNF207, TPD52L1, VPS4B, INCENP, CEP126, GPSM1, CIB1, KIF18A, EME2, ENKD1, CEP250, PIBF1, CCDC61, RTEL1, PBRM1, CDC27, TUBB4B, PRKCB, WAC, KIF23, SETDB2, NRDE2, NAE1, CHMP5, CDC23, SKA3, RPL24, ACVR1B, USP37, CDK14, CHMP2A, KIF15, POLDIP2, CAMK2A, IK, SBDS, TUBGCP3, RAD9A, UBA3, BUB1, SMPD3, CEP55, RFWD3, ATF2, ZW10, KIF25, ZWINT, SETMAR, TUBGCP4, CENPA, MYB, AKAP8, TUBGCP2, KATNB1, NCAPD3, BCL2, TUBB3, CIT, BTN2A2, TUBB2B, TUBA3D, KIF11, CCNY, TTN, ZNF324, LCMT1, RHOU, PAX6, FGF10, STAG2, ATM, TACC2, ID4, WDHD1, CHMP1A, CCNB2, BRSK2, BOD1, NUDC, CDC34, PPP6C, PKMYT1, MUS81, NEUROG1, RAB6C, PIAS1, CDK4, NEK3, SEPTIN6, GPSM2, KMT5A, CHAMP1, LSM14A, NDE1, AKAP8L, CCDC57, TUBAL3, CDKN3, UBE2I, DNM2, ANKLE2, CALM3, TTC19, SPAST, CENPF, NUMA1, PCNT, TK1, PRC1, ARPP19, MAD1L1, SEH1L, DLGAP5, LZTS2, MELK, EXOC6B, TBCD, DYNLT1, PSRC1, BANF1, BUB3, EPS8, PTPN6, PPM1D, SPTBN1, TAF2, RTF2, CCND2, RNF2, NUDT15, USP8, NCAPH, KIF20A, ANK3, NDP, TUBB4A, NUP62, STAMBP, RAD21, SMC4, TAOK3, DIS3L2, CACUL1, BABAM2, USP26, PRICKLE1, CTDNEP1, FBXW11, TUBA1C, WRAP73, NSFL1C, REEP4, TUBGCP5, BLM, GEM, CDC25B, KLHDC8B, MBTPS1, CDC14B, NEK6, TACC1, MASTL, WEE1, FOXO4, RTKN, CCNA1, NUSAP1, TTK, PINX1, KIF22, PRKDC, RPL26, NABP2, ANAPC1, DCTN3, KIF14, NOP53, CDK5RAP3, NBN, NOLC1, RHOA, ESPL1, CDK6, CDCA5, PLK1, CDT1, CLASP2, GIGYF2, KIF2C, EXOC6, STAT5B, RINT1, APC, BUB1B, CHMP4B, TAOK2, TBCE, CCNB3, CHMP2B, TEX14, MCM2, BRCA2, LATS2, TP53, ECT2, MRE11, IER3, ARL3, AURKC, HINFP, ANLN, TUBG1, MAP4, ABRAXAS2, PRDM5, NSL1, EFHC1, SKA2, NFIA, RAB35, PRKCA, CCND1, STAG1, DYNC1H1, CKS1B, RPS27, MYC, TUBA1B, RAN, ZFYVE26, PHF8, TUBG2, PPME1, DCTN2, NUF2, SPRY1, CUL5, CUL1, NCAPD2, SMC1A, CDK5RAP2, GSPT1, ABCB1, MTA3, MUC1, KNTC1, CUL4B, PABIR1, TADA3, STK33, SPDYA, MAD2L2, NLE1, BRSK1, PPP2CB, CCNJ, SUN2, ARF1, SMC3, EXOC2, TUBA3E, SON, AURKA, TPX2, TACC3, CDC20, NDC80, HOXA13, PBX1, MCPH1, FANCD2, SNX18, KIFC1, DBF4, CENPE, MSH2, RHOC, FIRRM, POLA1, HUS1, CALM2, UBE2A, SPATA17, SETD2, OFD1, ROCK1, UBE2S, SKA1, CDK2, XPC, PKHD1, CHEK1, TUBB, CDC6, PRAP1, MAP1S, ITGB1, CCND3, TTYH1, TUBA4B, CDCA8, USP16, UNC119, TUBB1, TUBE1, NEDD1, TRIM36, EIF4EBP1, TRIAP1, MYBL2, NIPBL, CDK11A, CCNB1, NEK4, NEK11, NCAPG2, CDKN1A, TUBB8, CNTROB, PIM2, CUL3, BECN1, KHDRBS1, BIRC5, EME1, FOXM1, MZT1, CUL4A, UBE2C, MDM2, CHFR, KIF4A, KIFC2, TPR, KNL1, PCNA, PPP2CA, BRCA1, EML4, CCNG1, KDM8, EXOC5, CHMP4A, KNSTRN, CTDP1, ZNF830, PLK3, TUBD1, PML, GINS1, CHMP3, NCAPG, INIP, E2F7, GOLGA2, CUL7, SPC24, YEATS4, CENPK, CDC14C, IQGAP1, PHF13, CDC7, ANAPC2, MCM6, RPS27L, CUL2, BRCC3, CCNP, KPNB1, MCM3, PDCD6IP, FGF8, MAPRE1, STAT5A, TUBB8B, PTPA
